Paper: PMC3140591
Source: Rummagene, which extracts columns of genes from supplementary tables. Genes are given as human symbols even where the study used another organism, and not in the table's order.

Column: v1.xml-Table_2-Genes
Genes (33): BCL3, CCN2, CD9, CDH3, CTSH, DDR1, EFNA1, EPHA1, EPHB2, FHIT, FLT1, HLTF, IGF1R, IGF2R, IL12A, INHA, ITPR3, JAK2, LIF, LIG4, MGMT, NR2F6, PKD2, PPARG, PTPN6, RET, RRAS, SHB, TGFA, TYK2, TYRO3, VAMP8, YES1
